Paper: PMC7010763
Gene lists read by software from the paper's tables and supplementary files (Rummagene). Names were converted to human gene symbols, whatever the organism studied; row order is not kept.

Column: 41389_2020_195_MOESM8_ESM.docx-0-gene_symbol
Caption: of genes in response to multiple extracellular signals33,35,36. To determine the relationship between carcinogen-induced p-H3S**1**  Supplementary Table 1
Genes (30): ATP9A, PPP2R2C, INKA2, EGFLAM, VPS35L, TK2, SLC22A23, NALCN, ZBTB7C, NPTXR, DNMT3B, AMOTL1, ABCA4, CCDC92, UNC5B, MSI2, ANGPTL4, PDZD2, TRIM62, TMEM217, HIPK2, ADAMTS16, SORBS2, ARRB1, ATXN1, RALGPS1, ST8SIA2, NFATC2, TNFRSF1B, SLC9A8
